Source: Rummagene, which extracts columns of genes from supplementary tables. Genes are given as human symbols even where the study used another organism, and not in the table's order.

Genes (9): TP53 EGFR PBRM1 BAP1 ARID1A BRAF PIK3CA CDKN2A KRAS
Column: jcm-10-02368.nxml--Molecular_Target
Caption: genetic rearrangement in patients who have failed first-line therapies, with key mutations summarized in **Table 3**  Overview of actionable genomic mutations identified in cholangiocarcinoma and potential therapeutic optionsCell cycle regulationTP53CDKN2AEpigenetic modificationIDH1/2BAP1Chromatin remodelingARID1APBRM1Kinase signalingKRASBRAFEGFRFGFR1/2/3PIK3CAc-MET

Paper: PMC8198953
